Paper: PMC10648656
Gene lists read by software from the paper's tables and supplementary files (Rummagene). Names were converted to human gene symbols, whatever the organism studied; row order is not kept.

Column: 13287_2023_3516_MOESM3_ESM.xlsx-83_proteins-Unnamed_2
Caption: individual donors were separated from 15 to 250 kDa in the pH range of **3**  Additional file 3: Table S2. 83 proteins within the ADSC secretome
Genes (80): A2M ACTB ACTN1 ACTN4 ADAT1 AHSG ANXA1 ARHGEF37 B4GAT1 BTD CD248 CFB CFH COL1A1 COL1A2 COL3A1 COL5A2 COL6A1 COL6A3 DCD DCN DKK3 DSG1 EEF2 EMILIN2 FBLN1 FBN1 FN1 GC GDI1 GSN HRC HSPA13 IGFBP6 ISLR ITIH2 KRT1 KRT10 KRT14 KRT16 KRT2 KRT5 KRT6B KRT6C KRT9 LAMB1 LAMC1 LGALS3BP LTF LUM MMP2 MSN MT-CYB NCOR2 NID1 NUCB1 OLFML3 PDIA3 PKM PLOD1 PRH1 PROS1 PTGER4 PTMA PTX3 RALGAPB RNH1 SERPINC1 SERPINF1 SERPING1 SLC12A7 SPARC TGFBI TIAM2 TKT TRIT1 VASN VTN WARS1 WDR1

Column: 13287_2023_3516_MOESM4_ESM.xlsx-data3_fc2___raw_p-Unnamed_2
Caption: Interestingly, there was a significant difference in gene expression following ADSC secretome treatment for **4**  Additional file 4: Table S3. 352 differentially expressed genes (DEGs) in secretome-treatment group
Genes (230): ABCG1 ABTB3 ACOT11 ACSM1 ADAMDEC1 ADARB2 ADD2 AFAP1 AGAP5 APLN APOBEC3A AQP3 ASCL2 ATP5MF-PTCD1 BGLAP BHLHE41 BMF BMP8A C16orf96 C17orf107 CACNA1A CAMKK1 CAMSAP2 CCL1 CCL17 CCL24 CCL8 CD1B CD1E CD300E CD300LB CD38 CD9 CDH23 CGN CHD5 CHI3L2 CIMAP1B CLEC5A CLIC5 CNIH2 COL23A1 COL6A3 CPNE7 CRYBG2 CXCL11 CXCL8 CYP1A1 CYP27A1 CYP2S1 CYS1 CYTH3 DIXDC1 DSC2 DTX1 DUSP4 EEIG1 EGFL6 EPHA1 EPHA4 EPHX2 ERFL ERICH3 F3 FCN1 FCRL5 FRMD3 FRMD4A GARNL3 GIPR GJA4 GJB2 GLP1R GMPR GOLGA8F GOLGA8G GPA33 GPNMB GPR183 GPR84 HES4 HID1 HSPE1-MOB4 HTRA4 HUS1B IFI27 IFI6 IFITM10 IFITM3 IFNA1 IFNA13 IFNA14 IFNA2 IFNA4 IFNA7 IGFBP2 IGL IL1B IL9R INAVA IRS1 ISG15 ISG20 ITGA1 ITGAD ITGAE ITGB4 ITM2C JAM2 JCAD JUN KCNMB4 KDM5B KIF19 KIFC3 KIRREL2 KLF2 KLHDC7B KRT81 KRT86 KRTAP29-1 L1CAM LAG3 LAMC1 LDB2 LDLRAD4 LGALS9B LGALS9C LHFPL1 LHX4 LMTK3 LOC102724971 LRFN2 MACF1 MAP1LC3A MGST1 MIXL1 MMP12 MMP24 MMP9 MN1 MNS1 MRC2 MS4A6A MX2 MXD4 MYO5B MYOM2 N4BP3 NAV2 NETO2 NEXN NHS NKAIN1 NKD1 NPFFR1 NPR1 NR4A1 NTSR1 NXPH4 OLFM2 OLR1 OTUB2 OXCT2 P2RX2 PATL2 PDLIM4 PEDS1-UBE2V1 PIK3IP1 PIK3R6 PLA2G4B PLAAT2 PLAU PLCH1 PLEC PLK2 PLXNA4 PMEPA1 POU3F1 PPP1R2B PPP2R3A PRR29 PTGDS PTPN14 PTPRF RAB40B RADIL RASAL1 REEP2 RGCC RGS16 RNF43 ROPN1L RTN4RL2 RUFY4 RYR1 S1PR5 SEMA6B SEPTIN4 SH3PXD2B SHF SIGLEC10 SLC11A1 SLC12A8 SLC2A5 SMAGP SMARCD3 SMOX SOX4 SPAG6 SPINK2 SPON2 SPRY3 SRGAP3 STAB1 STEAP4 STMN3 SUSD3 TAMALIN TBXA2R TENM1 TNFSF13B TOX2 TPPP TPTEP2-CSNK1E UBQLNL UNC5B VASH1 VSIG10L WNT10A

Column: 13287_2023_3516_MOESM4_ESM.xlsx-GO_genes-Gene_Symbol
Genes (224): ABCG1 ABTB3 ACOT11 ACSM1 ADAMDEC1 ADARB2 ADD2 AFAP1 AGAP5 APLN APOBEC3A AQP3 ASCL2 ATP5MF-PTCD1 BGLAP BHLHE41 BMF BMP8A CACNA1A CAMKK1 CAMSAP2 CCL1 CCL17 CCL24 CCL8 CD1B CD1E CD300E CD300LB CD38 CD9 CDH23 CGN CHD5 CHI3L2 CIMAP1B CLEC5A CLIC5 CNIH2 COL23A1 COL6A3 CPNE7 CRYBG2 CXCL11 CXCL8 CYP1A1 CYP27A1 CYP2S1 CYS1 CYTH3 DIXDC1 DSC2 DTX1 DUSP4 EEIG1 EGFL6 EPHA1 EPHA4 EPHX2 ERFL ERICH3 F3 FCN1 FCRL5 FRMD3 FRMD4A GARNL3 GIPR GJA4 GJB2 GLP1R GMPR GOLGA8F GOLGA8G GPA33 GPNMB GPR183 GPR84 HES4 HID1 HSPE1-MOB4 HTRA4 HUS1B IFI27 IFI6 IFITM10 IFITM3 IFNA1 IFNA13 IFNA14 IFNA2 IFNA4 IFNA7 IGFBP2 IL1B IL9R INAVA IRS1 ISG15 ISG20 ITGA1 ITGAD ITGAE ITGB4 ITM2C JAM2 JCAD JUN KCNMB4 KDM5B KIF19 KIFC3 KIRREL2 KLF2 KLHDC7B KRT81 KRT86 KRTAP29-1 L1CAM LAG3 LAMC1 LDB2 LDLRAD4 LGALS9B LGALS9C LHFPL1 LHX4 LMTK3 LRFN2 MAP1LC3A MGST1 MIXL1 MMP12 MMP24 MMP9 MN1 MNS1 MRC2 MS4A6A MX2 MXD4 MYO5B MYOM2 N4BP3 NAV2 NETO2 NEXN NHS NKAIN1 NKD1 NPFFR1 NPR1 NR4A1 NTSR1 NXPH4 OLFM2 OLR1 OTUB2 OXCT2 P2RX2 PATL2 PDLIM4 PEDS1-UBE2V1 PIK3IP1 PIK3R6 PLA2G4B PLAAT2 PLAU PLCH1 PLEC PLK2 PLXNA4 PMEPA1 POU3F1 PPP1R2B PPP2R3A PTGDS PTPN14 PTPRF RAB40B RADIL RASAL1 REEP2 RGCC RGS16 RNF43 ROPN1L RTN4RL2 RUFY4 RYR1 S1PR5 SEMA6B SEPTIN4 SH3PXD2B SHF SIGLEC10 SLC11A1 SLC12A8 SLC2A5 SMAGP SMARCD3 SMOX SOX4 SPAG6 SPINK2 SPON2 SPRY3 SRGAP3 STAB1 STEAP4 STMN3 SUSD3 TAMALIN TBXA2R TENM1 TNFSF13B TOX2 TPPP TPTEP2-CSNK1E UBQLNL UNC5B VASH1 VSIG10L WNT10A
